Paper: PMC3425612
Gene lists read by software from the paper's tables and supplementary files (Rummagene). Names were converted to human gene symbols, whatever the organism studied; row order is not kept.

Column: v1.xml-Table_1-GeneSymbol
Genes (65): ADAM19, ANGPTL4, BHLHE40, BMP4, CASP1, CCL2, CCND1, CDC25B, CDH2, CDKN1A, CDKN1C, CDKN2C, CEBPD, COL3A1, COL4A5, COL5A1, COL7A1, CXCL1, DMD, DUSP1, DUSP5, ESM1, FZD7, GABBR2, GABRB1, HAS2, HBEGF, HGF, HLA-DMA, HOXA5, IL11, IL13RA2, IL6, INHBA, KLF2, KLF4, LPAR6, MAP2K6, MEOX2, MMP10, MMP3, MYLK, NGF, PIK3R3, PLAUR, PLPP3, PPARG, RHOB, SCN9A, SERPINB2, SERPINE1, SFRP1, SLC14A1, SLC19A2, SMAD1, SMAD3, SMAD7, TAGLN3, TIMP3, TNS1, TP53, TPM1, TRO, TRPA1, VCAM1
